Gene lists read by software from the paper's tables and supplementary files (Rummagene). Names were converted to human gene symbols, whatever the organism studied; row order is not kept.

Genes (7): CADM1, CADM2, CRTAM, CD226, CADM3, PVR, CADM4
Column: biology-12-00452.nxml--Unnamed_0

Paper: PMC10045777
